Paper: PMC4947699
Source: Rummagene, which extracts columns of genes from supplementary tables. Genes are given as human symbols even where the study used another organism, and not in the table's order.

Column: bjc2016176x1.xlsx-Methylation_primers-Unnamed_1
Caption: Click here for additional data file
Genes (7): CACNA1G, CRABP1, IGF2, MLH1, NEUROG1, RUNX3, SOCS1
